Source: Rummagene, which extracts columns of genes from supplementary tables. Genes are given as human symbols even where the study used another organism, and not in the table's order.

Genes (105): ACAP2 ACTB ACTN1 ACTR3 ADAR ADRM1 AHSG ALB ANXA2 ANXA5 APOA1 ARHGDIA ARL1 ATP5F1A ATP5F1B ATP5PD BAK1 BANF1 BTAF1 BZW2 CALM2 CALR CANX CBX3 CELF1 CFL1 CLIC1 CLTC COPG2 DDX3X DYNC1H1 EEF2 EIF4G1 ENO1 ERP29 ESYT2 EZR GCN1 GP2 H2AC20 H2AX H2BC18 H3-3A HMGB1 HNRNPA2B1 HSP90AA1 HSP90AB1 HSP90B1 HSPA5 HSPD1 IGL ITPR2 KPNB1 KRT17 KRT6A KRT79 KRT8 LMNA LONP1 MYH9 MYL9 MYOF NDUFV2 NNT NSF NUCLEOLIN OTUD4 P4HB PABPC4 PEA15 PPIC PRDX4 PSMB2 PSMC4 PTMA RAB27A RANBP1 RBM25 RCN1 RPL10A RPL4 RPLP2 RPN1 RPS9 SCN2A SERBP1 SERPINA1 SNRPB SQOR TBXAS1 TF TLN1 TPM4 TUBB UBC VDAC3 VTN YBX3 YWHAB YWHAE YWHAG YWHAQ YWHAZ ZMPSTE24 ZNG1A
Column: mmc2.docx-0-GeneName

Genes (19): AHSG ALB ANXA2 BANF1 CALR CANX COPG2 GCN1 H3-3A HSP90B1 HSPA5 KRT8 NUCLEOLIN RANBP1 SERPINA1 TF TPM4 YWHAG YWHAQ
Column: mmc3.docx-0-Gene_Name

Genes (25): ACTR3 APOA1 ARHGDIA ARL1 ATP5F1B BTAF1 BZW2 CALR COPG2 DDX3X ERP29 EZR H2BC18 IGL ITPR2 NSF PPIC PSMB2 RAB27A RPL4 RPN1 RPS9 SQOR TLN1 YWHAG
Column: mmc4.docx-0-GeneName

Paper: PMC11046070
